Source: Rummagene, which extracts columns of genes from supplementary tables. Genes are given as human symbols even where the study used another organism, and not in the table's order.

Genes (16): AXL, CD44, CDH23, CDHR2, ERBB2, ERBB4, KIAA0319, MICA, MUC1, MUC13, PCDH12, PCDH15, PTPRN, TACSTD2, TRIM39, VWF
Column: elife-46983-supp1.xlsx-Sheet1-Supplementary_Table_1_Sequences_for_all_proteolysis_domains_used
Caption: domains from other cell surface receptors and included relevant tandem N-terminal domains (Figure 1B, **Supplementary File 1**)  Amino acid sequences for all proteolysis domains used in Notch-X chimeras

Paper: PMC6586460
